Paper: PMC4730354
Gene lists read by software from the paper's tables and supplementary files (Rummagene). Names were converted to human gene symbols, whatever the organism studied; row order is not kept.

Column: ijms-17-00113.nxml--Gene_Symbol
Caption: generalized born/volume integral (MM/GBVI) or pki value) to their corresponding target-drug interactions (shown in **Table 1**)  The binding affinity comparison between icariin and corresponding known ligand in the same protein target (strong/true effects). For each therapeutic target, the same active pocket site was adopted for binding affinity comparison between icariin and known ligands. The docking was demonstrated and refined using the Molecular Operating Environment (MOE) with the parameters of Receptor: Receptor + Solvent; Placement: Triangle Mather; Rescoring 1: London dG, Retain: 30; Refinement: Forcefield (MMFF94x); Rescoring 2: London dG, Retain: 30MM/GBVI (kcal/mol)ROCK1PAHNMNAT1NUDT9HNMTBST1PYGLPLATPDE5GBAB4GALT1PFN1SNRPAARF1PPP3CACFTRGCTOP1FSTAPEX1AChE
Genes (20): APEX1 ARF1 B4GALT1 BST1 CFTR FST GBA1 GC HNMT NMNAT1 NUDT9 PAH PDE5A PFN1 PLAT PPP3CA PYGL ROCK1 SNRPA TOP1
